Paper: PMC5159195
Gene lists read by software from the paper's tables and supplementary files (Rummagene). Names were converted to human gene symbols, whatever the organism studied; row order is not kept.

Column: v1.xml-Table_1-Antigen
Genes (7): CD2, CD4, CD5, CD8A, NCAM1, PDLIM7, TNFRSF8
